Source: Rummagene, which extracts columns of genes from supplementary tables. Genes are given as human symbols even where the study used another organism, and not in the table's order.

Genes (48): SMURF1 EPPK1 LIF OSTC TOR1A MYH10 S100A10 LRRC57 H2BC13 HLA-B SERPINH1 ALDH3A2 FAM3A CD46 GAK ATP6V1H DUOX2 OXSR1 COPE P3H1 ABI1 MRPL22 RSPO1 COL12A1 CBX3 SPR DIAPH1 DHRS7 NECTIN4 MLPH IFT22 DIABLO UBE2M EXOC3 HNRNPF LTBP1 STIL PSMD14 PNPO KLC1 COL14A1 TRIM25 GUK1 DYNLL2 PROS1 TMEM125 BCAT2 GALNT18
Column: 12967_2024_5276_MOESM2_ESM.xlsx-IM_vs_Rebamipide有无差异分析-Gene_Name

Genes (2048): HPRT1 GDF15 EPRS1 PITRM1 TTC21B SF3B1 SRP9 ALDH7A1 CHMP4C LGALS7 CCT8 CYB5R1 ATP1A1 TRPV5 PLSCR3 SLC31A1 PLS1 NDUFS1 CCNY WFDC2 FLI1 PABPC1 CXCL5 RTN4R AMBP CCS GLOD4 SERPINA3 CAPS NDUFAB1 CD63 TNFRSF6B SLC25A4 TMEM59 SURF4 ISOC1 PSMA1 RPL27A GALNT4 PRPS1 FSCN1 SETDB1 SUCLG1 PURA PGAM1 TRAP1 NIBAN1 SLC25A24 VPS36 MYO1B SELENOF LAMA5 MOB1A CS EVPL ACTN1 FARSA RAB7A RPL10A ABRACL GBF1 KRAS KALRN UFM1 SLC44A1 NPC2 WDFY1 PSMA7 OGFOD3 PGD ATP6AP1 RAB27A TUBB8 SNX2 IGFBP2 GNAZ TIPRL CHCHD3 ME2 CRELD1 PYCR1 KIF3A CAPN6 FN1 ADD3 ASAH1 PRPH TF NUDC RPL4 GLB1 DDX5 TSG101 ACO2 PALM2AKAP2 RNASE1 VASP CPNE3 PTPRF TRIM25 SMPDL3B CD82 SCAMP1 FUS KRT1 CKMT1A CLDN4 MYL1 NDUFS2 PSMA5 ITGB1 ANGPTL2 HEBP2 EEF1B2 RAB18 B3GNT9 SLC2A1 PLSCR1 NRP1 RAB5A NIBAN2 CRK MYRF DOCK9 DAG1 YWHAB RAB3A RALB PTGR1 MYO1E PAICS AKR1B1 ARF4 ERP29 LCN2 THBS4 GSN BTD GRB2 ARHGDIA RPS12 EEA1 IFT74 ARF6 AP2A1 MAN1B1 TPSB2 SGPL1 PDZK1IP1 RPL17 COPB1 DDX6 TRMT112 GUK1 LIN7C RPL7 DHRS7 SRP54 SF3B3 C2 UBQLN1 RPS27A C6 GPRC5B F5 PSMD10 AQP5 HSPA6 HNRNPA2B1 GIPC1 SKP1 ACTL6A QPCT RNH1 ATP6V0D1 SAFB PRKAR2A SERPINB5 SDC4 BID PARP4 SARS1 ALDOB RAP2B LAMC2 APCS VPS4A MEGF10 GLIPR2 CMBL LRBA TNFRSF10C IFT81 PARD6B LIF ERLIN1 HSPA5 SERPINH1 IFT56 LMAN1 MESD ABHD14B AGR2 FKBP4 XRCC6 WNT3A PTP4A1 ASL CTNND1 CD46 SNRPG MDH1 RAB5B CCT3 MCCC2 SSR1 ACTG1 PPIL1 GBE1 KHNYN HADHB EIF5A DKK3 ERH APOC3 MYO6 PGLYRP2 PALS1 LGALS8 MMP10 RAB1A PATJ VTA1 TBC1D10B CHD4 GPRC5C SART3 OLFM4 YWHAQ GNAS ADI1 TRAPPC3 MYLK PGK1 TIAL1 DYNLL1 ANXA6 BSG MYOF GNS IL1RAP C16orf89 PVR DDAH1 GLO1 PCK2 IFT57 ACAA1 RBP4 PCOLCE PCBP1 KLK11 PABPC4 PGCKA1 RARS1 DBI STIP1 GSTA1 CDK5 SYTL4 SPCS3 DDX3X CYBRD1 TSPAN8 VILL CPOX EIF3I LGALS4 LONP1 PTPRH NSFL1C DCN MYH11 NUCB1 AKR1A1 ACSL4 ETFB VPS35 IGFBP6 PKN2 ITGB1BP1 SLC9A3 PITPNA ATP5MG RHOA TXNRD1 H2BC15 DOP1B CEACAM6 DAD1 TMX1 ST3GAL6 PHGDH GLG1 EIF4H DNPH1 TMEM63A TMED3 TMBIM1 CAPN1 EIF4E GP2 MGAT2 EFNB1 MIF ACTC1 RREB1 STOML2 SSRP1 STRAP EIF3D SMC3 MYO1C ST6GAL1 OGDH SAR1B PTPRZ1 HPCAL1 TPI1 GRN RPL37A EIF1AX PFDN2 OSMR MANF RAB22A SCP2 SMAD1 PCBD1 LGMN USP5 VSIG2 C1RL RPL18A HEBP1 RBBP4 STMN2 ARHGEF19 PSMD3 COTL1 RPL8 TARDBP CFB RPS9 OS9 HNRNPU FOLR1 ALDH9A1 SLC3A2 CTNNA1 PRKAA1 GPC1 HDLBP NUCLEOLIN CYB5A SMPDL3A P4HB IFT22 RAB13 GHITM SFN ANP32B ATP6V1B2 PC ALDH2 ENDOD1 CBR1 PPA2 MUC5AC NASP PRKDC S100A11 UQCRH NAGA CTH LMNA HSD17B10 MPO PRKACB TMEM87A CTDSP1 CNBP G3BP1 UQCRC2 GNG3 MYL6 NONO CAPZA1 EPDR1 AIDA PPP2CB JCHAIN H4C1 CORO1B PSMD6 VARS1 IRF2BPL PIGO TBL2 DDR1 MARCKS MOGS UAP1 GFUS SLIT1 SDCBP2 MYH14 KLK10 LRRC59 COPE CYB5R3 TSPAN6 FASN RAB27B ITGA6 COPG1 GCN1 STK26 CORO1C SEL1L SNX5 MYO5C NAGK TMEM232 LMNB2 BGN SERPINI1 TM9SF2 VPS28 TTR SEC23B ITGA2 COL1A2 ANXA4 CAST PRELP GGT1 TFF2 THEM6 HGS EPPK1 HBG2 FBLN5 PRDX5 PTPRK PLBD2 EFEMP1 NACA UBE2K QNG1 RAB6A RACK1 RAB25 TUFM LDHB DUOX2 ENPP5 RPS20 KLK6 OAT NAXE TXN MB21D2 NIF3L1 SSB PYGL DNASE2 KIF26B DHX15 ELAVL1 WWP2 ALDH18A1 SH3BGRL3 TSPAN1 HNRNPUL2 FYN SLPI NANS NDUFV1 REG3A H2AC20 STXBP3 CLDN18 NCAM1 EFNA1 MYL12A SH3GLB1 CANX RCN1 PSMB2 IDH2 PSMB4 DCD ARSA COPB2 AKR1B10 CERS2 DNAJC10 CTSZ PSMC5 PTPRS PRSS8 COPA PON1 HSPH1 MFGE8 PGC ARHGAP27 LIMA1 ZC3HAV1 PODXL PTMA CP GAS6 SHH DSC1 PTP4A2 B3GALT5 TNFSF10 PLEC WASF2 CTSC COL17A1 IGF2 PPP1CC SFPQ DLD TNIK CD14 CHMP1A TIMP2 RPL35 ZC4H2 HSPA1B UGT1A6 MSLN ST6GALNAC1 HNRNPR CCM2 NARS1 MVP DCXR GGCT CLIC4 COL6A3 CEMIP ANP32A DHX32 API5 RAB35 TLNRD1 ENOPH1 CMPK1 EIF3H ACLY NF2 STIL RPLP2 PTPRG GPI SLC7A5 PSMB1 EPS8 PLOD3 KIF23 MATR3 HMGCL PPP6C SFXN3 FTH1 G6PD COL6A1 CDK18 FAM3C HLA-DRB5 B2M TP53BP1 LAMB3 PGLS ACTBL2 NDRG1 NEU1 HNRNPK KIF2A MARCKSL1 RPS11 KLC1 SUMO1 VAT1 GFPT1 ARPC1B SERPINB3 MANBA GIPC2 TXNDC5 ETF1 MX2 ME1 EHD4 GALNT3 TJP2 KRIT1 MBOAT7 ECHS1 CTBP1 RPS21 EMC1 CADM4 TPM4 IPO5 NME2 C7 TUBA1A PTPRJ LACTB2 FRK MYDGF EFNA5 DIAPH1 PRNP CAMK2D CARHSP1 CAPN2 OSBP GAK ACAT1 IFNAR2 GUSB HMGCS1 YWHAG RPL3 CIB1 NNT SND1 EML4 HTRA1 HACD3 MTCH2 PDIA6 PROM2 AKR1D1 CXADR NECTIN4 TUBA1C GLUD1 XPNPEP1 GMDS STK24 MGAM2 ATP6V0C PRDX4 ALDH1A1 SLC25A1 QDPR PSMB5 EIF3L MBTPS1 AIFM1 PLXNB2 SEC31A TMED10 ECH1 TOMM40 L2HGDH ACTR3 RALY SH3BP4 SPTLC1 TENM2 ACOX1 S100A10 NDUFB9 SCN3A NUTF2 C3 PSMC1 CTSE TAOK3 GSPT1 TTLL12 SAMM50 MAPK1 RPS27 RACGAP1 INHBA RUVBL1 GLTP CYC1 HK2 MARS1 MINK1 HLA-B PSMA3 BPIFB1 ITGA3 UGGT1 NDUFAF3 SIAE CAT GLA ARPC3 SERPINB6 PRKCI PACSIN3 FKBP2 LYN RPS2 LRPPRC VDAC3 CD27 PITHD1 PGRMC1 TAOK1 EPCAM PCMT1 DES SF3A1 KLK7 TFF1 RNF128 CAPRIN1 S100A9 FLOT2 HSPB1 BCAP31 NBEA ADH1C STK39 SMAD3 FCGBP ANXA10 ACTR2 GNAI1 FDPS LAMP2 MLEC MAOB CLIC6 BAIAP2L1 RDH11 PM20D2 LRP8 GDI1 TBCA S100A14 EIF2S2 RBMX AKR7A2 SPTBN4 MGAT5 PCCB U2AF2 COL3A1 TIMP1 PTGES3 RNASET2 C1R ITGB4 RPN2 CCAR2 TTYH3 MAT2B RPL26 PSMD11 PTTG1IP SYTL2 TUBB4B GLRX3 HM13 DPP3 CBX3 P3H1 RPL12 GNB1 NDUFA10 STK10 CTTN INS AGPAT5 TXNL1 DMBT1 GM2A CHMP6 SLC1A5 CFL1 PSMB8 LPP LLGL2 KPRP PSMD14 FUCA2 ABHD17C MUC5B PSMB6 BAX HSPG2 BCAT2 KPNB1 DSG1 RAB8B HARS1 RTN4 PPP1R7 XIRP2 DSG2 VPS26B ATRIP RPS4X TMSB10 LYPLA2 HNRNPL DSC2 TXNDC17 H6PD RAB10 STOM CSRP1 KRT18 NDUFA11 FLNA MYO1D ATP5MF SCUBE3 POMGNT1 IFI30 GPX4 RAB5C GLUL COL5A1 LEMD3 YARS1 DNAJB1 ZRANB3 IQGAP1 PAM SYTL1 GNA13 B3GNT2 CA12 NPM1 MRPL22 RPS6KA3 CBX1 PTBP1 CSNK1G3 RPL13A PGK2 SCARB2 MAT2A VWA5A STAM2 CTSA CRABP2 FABP5 HP1BP3 ENTPD3 CHMP2A RPS16 TNC PSMB10 SRSF7 PPIB TM9SF3 ARF1 RPS18 YES1 RPS24 IDH3A CRKL NOG PSAP CLDN2 PSMD12 HADH CD55 STAT1 SLK RPL13 CAPN5 RPS29 HSP90B1 CFI TOP1 NIT2 SORD SIGMAR1 NME3 LSM3 H1-5 PFKP TACSTD2 OAS2 PSMC2 NME1 OTUB1 SERPINA1 CSDE1 MARVELD3 LMNB1 RHOF PHLDA3 CDH1 SSR4 TGM2 IARS1 RPS7 DNAJC3 GNAI3 EXOC3 CCT5 FKBP1A GBP1 SNRPA VIL1 CLYBL ALAD HMGA1 WARS1 CNDP2 LARS1 REG4 RSU1 LDLR F11 DDT MIA AHCYL1 IPO7 CSE1L PSMD4 CALR MICALL2 S100A13 ABI1 HSD17B12 GALM PPP2R2A DDX23 TBC1D10A PPP5C BTF3 SYCP1 APLP2 TAPBP CDC42 RAC1 EPS8L3 SCG5 UCHL3 DENR TWSG1 HID1 TES ITFG1 TMPRSS2 SACM1L ATIC MTHFD1 GNA14 PPCS OXSR1 PRKCSH SRP14 TUBB SLC25A13 ARHGAP18 SEMA4B ENAH DNM2 NCEH1 IMMT XPNPEP2 PRKAR1B GALNT7 USP14 FKBP3 RPL27 CEACAM5 H2AC14 NPEPL1 TMEM125 MDK SEC22B RSPO1 DDOST MAN2B2 PKM ATP6V1E1 SPR TAOK2 RPL23 GGH PTGFRN ATP5PB PACSIN2 PRSS2 S100A6 COL12A1 HNRNPA1 NUDT21 GPD2 FNBP1L HINT1 EEF2K FARSB LAP3 DYNC1H1 OCLN DEFA3 TPM1 HSPA9 CPNE1 YWHAE NAXD RAB4A CSTB SPCS1 HSD17B4 H1-0 UPF2 VDAC2 SYNCRIP HP SNAP23 PDCD6 ARPC2 FTL AHCY ENO1 KIF5B IGF2R HSPA13 GRTP1 CANT1 SPPL2A IL13RA1 HPGD TSPAN13 PPP2R1A GSTP1 BAIAP2 GKN2 ELOB ACSL5 ACTA2 RAB20 CEACAM1 BAG3 RPS13 CAPN7 XYLT2 NIPSNAP3A TFG VWA1 PSMA2 RO60 RDX TBXAS1 TNPO1 PEBP1 CFLAR GOT1 MAN1A1 ERO1A SWAP70 PHB1 RPS14 PRMT1 GMFB DSP ST3GAL1 GOLPH3 SUMO2 CA1 SERPINC1 FBN1 TMED2 RPL7A SF3B4 EEF1G XPO1 PDHB SEC24C FBLN2 CTSH TMSB4X ADGRG6 SNX9 GALNT10 PDCD10 FLOT1 AEBP1 SLC25A5 DNAJB2 PAFAH1B1 RNPEP PHB2 VNN1 PARP1 TOMM22 RRAGC MICU1 SELENBP1 THBS1 OSTC DNAJA2 RAP1B CADPS2 BACE2 IGFALS ESYT1 PFN1 FAH TGFBI FAHD1 TKT HNRNPC CAPZB BDH1 MACROH2A1 LTBP1 ILF3 CDC37 PIGR RPS28 SRSF1 SDF4 PLOD1 SPTBN1 SNU13 IFT27 CTNNB1 BCR KIF3B MTPN MCCC1 IARS2 PEPD DLST SEPTIN8 TINAGL1 HABP2 SNX33 LSS CLN5 NUCB2 SACK1F AP2B1 C11orf52 CHP1 S100A16 MT-CO2 TSPO MSMB FDXR C1orf116 CASP14 EFHD2 UBA2 HAGH AARS1 AP3B1 TPT1 NAMPT LIME1 HBD ALDH1B1 CYSRT1 FBP1 RRAS2 GPC4 CAVIN1 HSPA8 EEIG1 ACTN4 ACP1 CAMK2G PSMC3 PROS1 C4B ACBD3 STAT3 CUTA LGALS3BP SYPL1 LTA4H SMOC1 UBTD2 ACSS2 PMM2 TCP1 VTN PEF1 HIBADH C1QBP SPRR2F GCLC CNTN1 AHNAK GSS BLVRB LASP1 RPL29 RCN3 TC2N FUCA1 ALDH3A2 RBM8A PLD1 CLU NDUFA8 CD59 CRACR2A PA2G4 UFL1 UGDH SLC25A3 CLTC MYADM PFKL MEGF8 ACTB CAB39 MAP4K4 EIF3G STMN1 HSDL2 UQCRC1 YBX1 DHRS3 EPHB4 TARS1 RPL22 PGM3 SLC1A1 RAP1A FAM114A1 RPS19 ADGRG1 BDH2 PDIA4 RPL5 SAR1A PLA2G15 PSMA4 LNPEP YKT6 BOLA2 STXBP2 PRDX1 GOLIM4 PREB PSMA6 AGL ERP44 PSMC6 RPS23 COX4I1 RPS3 LRRC57 RP2 NDUFS5 PCDH1 PRAME FAS CHMP4B ICAM1 TM4SF1 MYH10 CD276 SEC24D TAGLN SMAD5 TGOLN2 MYH7 TSPYL2 HNRNPD CST3 GALNT5 CA9 ORM1 CFH ST13 DYNC1I2 IQGAP2 ENO3 AKR1B15 VDAC1 XRCC5 APOA1 TMED7 STT3A MCU ELAPOR1 NSF CPE TOR1B TCN1 HNRNPA3 EML2 OXCT1 EZR FAM3B DIP2B EFTUD2 MELTF MMP2 COX5A GOLM1 VNN2 UBASH3A MPDU1 HMGB1 AZGP1 PTER UBE2V1 CUL3 RPL21 HBA1 KDSR CAP1 LAMC1 FAHD2A CHID1 RCN2 ACADVL PARK7 AP1G1 HDHD5 PRPF8 VCL MAL2 SEC23A EIF3F PRDX2 RPL10 RPL30 CTDSPL SET GSR TYMP ATL3 NID1 GNA11 POF1B SORL1 RPL14 FH SUCLA2 RHPN2 AK1 CHMP1B FUT8 AOC1 AIMP1 EPS8L1 MAGT1 MT-ATP6 SEPTIN9 TUBA1B APP RAD50 PARP9 PLOD2 FLNB GNPDA1 FUT3 ST14 UQCRFS1 ARPC5L UBA6 DPP4 GDI2 CCT6A SNRNP200 UNC13B ADAM9 RAB1B IDE TAGLN2 IMPA1 TCIRG1 TMEM47 FER1L6 TMEM132A SEC61A1 NHERF1 FUT2 VWA2 NUDT5 RPL28 DLAT TTLL5 RANBP1 RPL9 EEF1D RHOG CALD1 B4GALT4 PRRC1 C4A ATP9A TUBA4A RPL35A EIF3B UBE2L3 UBE2Z TFF3 GALNT18 F10 PDE4C HEXA MTAP RAB23 ATAD3B EIF4A3 IVD PSME1 PRSS22 PSMD2 SDC1 TOM1L1 PPP1CB ILF2 GALNT6 MPST ALDH3A1 ADAM28 RAB21 GMPPB SERPINF1 GOT2 SRC NT5E C1GALT1C1 EIF2S1 FZD6 PTPN6 PNPO UBE2V2 LTF LIPA PRCP ALDH1A3 UPF1 ANG ASPH CRMP1 COL1A1 PTPRB TFRC ARL8B CYP2S1 CCN1 GKN1 ERGIC1 UBA1 SRI CPT2 MIA3 S100A7 CTSB GANAB FAM3A CLDN23 EEF2 AP1M2 DDX1 PPP3R1 BLVRA MMP1 PPM1L CSNK2A3 SSBP1 ALDOA RRAS PDLIM1 PDXK TSN RBBP7 MGAT1 CCT7 IFT38 S100A8 IDI1 LMAN2 ECM1 CTSS FMOD OPA1 MST1 SNRPD3 GSTM3 SH2D4A REG1A NHERF2 AKR7A3 SERPINB12 SOD2 H2AZ2 ADPRS MACF1 AGRN DHCR24 JUP ESD OLA1 NEDD8 PRSS23 PDCD6IP CD9 GCNT1 SERPINA4 SBSN EIF3E FUT9 ADAM15 AKR1C3 ANXA2 ANXA11 MANSC1 FUBP1 SF3A3 ALDH16A1 SMIM22 RAB11B SQOR SPINK1 TUBB3 TMC5 SOD3 PTPRN2 APEH TRIP10 ETFA NBL1 MVB12A SFXN1 TMED4 LYZ PPIA PLAUR FLRT3 SEC13 HSP90AA1 DIABLO S100P SLC44A4 GSTO1 GPX2 SNRPF CD109 KRT6B COX7A2 PTK7 MAPRE1 RAC2 GSK3B WDR1 CASK LGALS1 NPEPPS RALA KYAT3 AK2 GNG12 CNN2 EEF1A1 CHMP4A PICALM ALDOC HBB ATP6AP2 CHMP5 EWSR1 PLS3 LUM HNRNPH3 SEPTIN2 LHFPL2 ANXA3 LAMB1 UBE2M PRPF19 PSMB3 AP2M1 MET GNG5 PDXDC1 ATP5PO CC2D1A DNAJC8 H1-2 CNP VAMP8 PGM2 PPL LUC7L2 SIL1 LAMA3 PLD3 MSN RAN USO1 ATP2A2 B3GNT7 ANXA5 EIF4A2 RPL19 UMOD ACSL3 GALNT12 DHX37 TPM2 EHD2 RPSA GNB2 NAPA TST COPS3 HYOU1 PGM1 TECR EIF6 CALML5 PUF60 RPS26 RAD54L COL4A1 CTSD PDGFC KLC4 AP2A2 CAND1 IST1 DSTN LGALS9 RPS6 COL6A2 CYFIP2 CAPG RAB14 APOB ACSS1 MINPP1 SCRN1 A4GNT ACSF2 PSMD13 RPL15 VPS37B SPARC SORT1 PRKCD SLC44A2 ITCH MLPH SULT1C2 CAPNS1 RTCB HSPA4 DPYS CREG1 PLIN3 DECR1 NRP2 ERLIN2 PLCB3 PREP AFG3L2 CD81 CALM3 PYGB CHMP2B LTBP4 RPL18 CAPZA2 ALCAM ARPC4 GPX1 TM9SF4 DNPEP FHL2 ATRN WDR5 STC2 F11R GATD3 PPA1 CD58 ANO6 ETHE1 AFDN ECHDC1 FAT2 IFT172 C2orf72 IL6ST STX3 RAB8A ANXA7 ADK GNAQ CLSTN1 SUPT16H TP53I3 DPP7 B4GALT1 MAN2A1 SERPINB7 PABPN1 DNAJA1 SNRPN NCF2 CTBS KTN1 STARD10 ITIH4 EIF4G1 AHSA1 CA2 LRP1 SNX18 HNRNPM EIF4A1 PSMD7 EPHX1 NSD1 SGSM3 SHMT2 ABCE1 CKB TMED5 LYPLA1 TALDO1 NAPG SEZ6L2 TPM3 HLA-G EIF3C RPH3AL CCT2 FGA PRPF6 MUC4 PSME2 HDGF PCYOX1 RPIA ARL1 ARCN1 IFT140 MUC6 GULP1 FBL DCTN2 RARRES1 GALNT1 NAGLU RUVBL2 NOMO3 SERPING1 HNRNPH1 STC1 GALNT2 APEX1 HYAL1 HPX FBP2 DARS1 PDIA5 RIPOR1 HADHA TMC4 RAB3D ADH5 IMPDH2 RRBP1 PNP CROCC MUC1 SLC25A11 NUMA1 GLT8D1 EBP CD44 ANXA1 ATP6V1A NCKAP1 VPS4B HTATIP2 CARS1 FGFBP1 SF3B5 RNASE4 MITD1 SDCBP ECI1 AP1S1 TJP1 NECTIN2 CRYZ TOLLIP PLA2G10 MPZL2 NDUFS3 ATP5F1D CKAP4 ACAT2 TOR1A NDUFA13 EIF2S3 TMED9 MDH2 AHSG SEPTIN11 LCP1 LSR PSMD1 MAN2B1 RPS15A PPP4C HNRNPF TPP1 MMS19 BROX COMT AOC3 ATP5F1C LMO7 MCM6 LRG1 CYSTM1 RMDN3 RAB34 CACYBP PDIA3 ARF5 LDHA FERMT1 STXBP1 HSPD1 SBDS ATP5F1A CALU TWF1 CYFIP1 AK3 SEMA3B ANGPTL4 B3GNT3 VPS29 VPS26A MATN2 DHX9 LFNG HNRNPH2 VCP NDUFB10 SNF8 PLTP HSP90AB1 SLC5A1 PDLIM5 AGA ATP5PD RCC2 BLMH ADAM10 PSMB9 SLC6A14 FSTL1 ARL3 YTHDF1 ARRDC1 CYRIB UBE2N GARS1 ENO2 ADGRG2 H2BC13 BPNT1 IDH3B TWF2 MINDY1 MUCL3 KIFAP3 RPL6 COL14A1 DTD1 NCSTN ZG16B WBP2 CHMP3 SSR3 CPD SLC12A2 PROM1 SPINT1 RAB2A H3C1 MAOA RPS3A PITPNB RPS8 PKP3 HLA-A LIMS1 ARPC5 SOD1 YWHAH MYH9 YWHAZ SDHA QSOX1 RPL11 APRT SMURF1 SERPINB1 PGAM5 TLN1 ARHGAP1 LAMP1 RHOBTB3 SERPINB9 UGP2 SCPEP1 B4GAT1 KIAA1217 DNAJB11 SERPINA5 PSMB7 SEPTIN7 PSAT1 AP1B1 VIM CALML3 DDX17 PML RPS5 EIF1 GNPNAT1 NRAS ALDH5A1 HK1 HLA-C NQO1 A2M DYNC2H1 WDR11 KIAA0319L GC DHCR7 MMP7 PRXL2B COX6B1 PLCB4 SUMF2 ATP6V1H AIMP2 DDX39B ACOT9 LGALS3 LY6E RPS17 GSTK1 DYNLL2 PRDX6 PIK3IP1 DNAJC5 ACSL1 SPTAN1 FGG PDCD5 TTC38 VPS13C PSMD5 HSD17B11 CLIC1 CARM1 LOC102724594 IDH1 SRGAP2 RPL24 SUCLG2 H3C15 PAK4 GAPDH RHOC EPS8L2 ATP5F1B DDB1 LEMD2 LMBRD1 PLP2 AP1M1 PRDX3 ASPN DLGAP4 SUN2 PCBP2 COL18A1 APMAP ATP1B1 PDHA1 SPINT2 SRP68 OCIAD2 GPRC5A GART ERMP1 FGB H1-10 NPC1 CCT4 SH3BGRL DPYSL2 ERAP1 TFPI PDLIM7 MEAK7 HEXB PTPA HSPE1 ILK KHSRP ACO1 TIGD7 RPN1 KIF13B ACE EHD1 PRSS3 ORM2 GAA PPIC GALE GNAI2
Column: 12967_2024_5276_MOESM2_ESM.xlsx-IM_Rebamipide_Con-Gene_Name

Genes (11): MAL MUC17 TBX3 FLVCR2 ONECUT2 NMUR2 SLC5A5 TRIM15 GLDN ACY3 CDA
Column: 12967_2024_5276_MOESM4_ESM.docx-2-Symbol

Paper: PMC11101349 (part 2 of 2)
